Source: Rummagene, which extracts columns of genes from supplementary tables. Genes are given as human symbols even where the study used another organism, and not in the table's order.

Genes (330): PHC2 VPS13C ZNF771 ABCC10 METTL22 UBL7 RNASET2 NRROS PLAUR RABGGTA METTL24 TRPM2 ACTA2 SFXN3 BAG4 HACD4 RUNX1 NR3C1 PLEC PIP4K2B OAS3 RPA3 HABP4 CCDC88C CSAD FAM117A CD27 TP53BP1 CISH SLC35F3 ADCY6 HLA-DRB5 LAIR1 POLA2 CD24 AMDHD2 CDK6 ZNFX1 PPP1R9B HLA-DQB2 CYB561A3 BTN3A3 BROX SPMIP2 PDS5A SIRPB2 ZKSCAN1 TTYH3 NDEL1 CIITA SAMD14 HFE ATG13 CRK BMP8B CTSS PSME3 SLC25A16 WRNIP1 YY1AP1 TGFB1 ASNSD1 AHCYL2 OTOP2 ARFRP1 TRIM33 ZNF146 SMG1 SIGIRR CYC1 APOL4 RAB1B IDI1 KIAA0753 SLC49A3 SERTAD3 VPS72 SH2B3 PID1 LYRM1 LMO2 SBNO1 POMT2 HMGN1 KANSL1 HMGA1 ANKRD39 HAPSTR1 TKFC SMARCC1 EIF4E3 EIF2AK2 STX16 TRMT61A CLEC12A ULK1 MZT2B INPP5D RRAS PHF2 CXXC1 ZFAND3 MAD2L2 PTRHD1 FGFR3 C17orf67 TAF9 TIPE2 CTBS KCTD3 ADD3 THEMIS2 CD37 AP2M1 DUSP28 CIMAP1B EAF2 HDAC5 EIF2AK4 ATRAID KDM4B UVSSA HLA-A AFG2B KLHL22 NOL7 LRP10 ARAP1 FBXO25 RXRA EVX1 HBB H2BC18 SLC8A2 PRPSAP2 LPXN PLAGL1 TNIK HLA-B GPX1 VMAC DNAJC1 PFKP FHL3 SLC6A6 CRNKL1 LST1 RPL39L TEAD3 CACNA1B BTBD8 MYO19 NFATC4 TMEM50B CIDEB TGS1 ABI3 FAR2 HNRNPLL STX6 LMAN2 PMS1 METRNL HLA-DRB1 NAPA BAG6 ITFG2 TOP3B METRN WAC TRRAP DPAGT1 TSEN34 NBN TAF3 BANF1 C1orf105 PLEKHO2 SLC35A3 YIPF4 PARP8 BANP PPM1B PLEKHG5 TPGS2 RNF135 MMP25 TMC8 MAMDC2 AVL9 SPOCK2 MSH2 ADAMTSL2 RBM27 DIAPH1 GABARAP GCFC2 PGLS CAMK1D PCSK7 ADGRE3 SAR1A DEMA1 SOS2 UBR4 TAF10 METTL25 TTC29 PPCS TBC1D14 GNE UBR5 ZFP36 BCL7C C5AR2 PPBP NCK1 LRTOMT HBA2 DHFR2 OTUD5 KLF16 ERICH1 MCM9 DEF6 RGP1 GAS2L1 HNRNPU TRA LILRB4 PTK2B G0S2 KSR1 TRD TRIM5 ABHD16A ERLEC1 SMDT1 ITGA6 SH2D1A LHFPL2 PIGB SMARCC2 HRK GAS6 IL2RG HDAC4 FLVCR2 TAX1BP1 KIAA1217 UBE2H TYMP SHISA5 DCBLD1 NAA16 CAMK2G ANKRD30BL PLA2G4E SIRPB1 SIN3A DTX2 HBG2 VTI1B CCDC160 SLC7A5 IQCK SEPTIN7 RGCC ABCE1 ARHGAP27 UNKL IGF2BP2 LRRFIP1 ZNF296 HLA-F HLA-E LOXL1 XRCC3 NDUFAF6 KANSL1L SLC19A1 KLF1 TRIM39 NAIP WIPF3 PUM1 FBXL19 ARL17A FOXO1 WNK1 DISC1 MATR3 ADSL FCGR3A ZNF394 NLRP1 DNAAF5 ADCY1 SIDT2 PPP4R1 TARP EPG5 ASF1A KCMF1 SLC27A4 RAB12 MXD3 TMEM236 PLEKHJ1 ZNF319 PACSIN2 NSF SYNM FTSJ3 ZNF385B EGLN2 MED22 HCN2 LAIR2 IAH1 RELCH OPN3 RNF126 B3GNT4 PSMA4 XYLT1 PADI4 ALKAL2 BTNL8 NRIP2
Column: 12943_2015_484_MOESM6_ESM.xlsx-Case_1-Unnamed_12

Genes (347): MAN2A1 NT5C3A SMN1 CAPS ZNF565 WNT6 PSMD7 AK1 DLK2 LAIR2 PKD1 ZNF740 DHRS1 VPS13A CALM1 SCNM1 NBPF1 LRRC37A3 MXD3 ZMAT2 TRA VPS9D1 UCK2 DNAJC1 RARA SLC6A6 NSFL1C PITPNM3 LILRA6 JAZF1 ANKRD23 SMURF1 MED13 CHML LTB4R2 RPS25 SVIL HARBI1 C1QTNF4 DNAH5 AOC2 TTLL5 PROX2 SPNS3 MZT2A CCDC160 GEMIN7 VCPKMT ARL4C ANKRD13B HORMAD1 SURF6 PLA2G10 MRC1 DDB1 HRK RANBP9 CCDC73 HLA-F MAFK DBR1 YY1 TAGLN IDI1 PLAGL1 ACVR2A HEATR5B MSMP PHF23 PIGW IQCC GTF2I SCO2 OXA1L GTPBP6 XYLT1 LY6G5C RAB24 RASL12 CDR2 ZNF121 LRFN1 LRRC37A2 LAMB1 NOLC1 HLA-DQB2 BIRC6 HLA-DRB1 RPS6KA2 HMGA1 PDGFRB PAIP2 CCDC59 DCTPP1 ZGPAT FGF3 DNAH1 NME8 PIGX SLC6A8 RDM1 ADAM17 FCGR1A CLEC1A SLC35B1 TULP1 PRKAR1B FHL3 ZNF710 PARVB GCFC2 HFE SLC15A2 ZBTB34 DCUN1D3 CLEC1B NUMA1 G3BP2 PSG2 ARHGAP27 TADA2B HDAC5 ARG2 TPD52 MAFA CDC42EP2 TRD TSGA10 ANKRD30BL PECAM1 PIGC OCLN ARSI DDX27 CHRNA5 TP53INP1 MLLT1 METRNL WIZ XKR7 XRCC3 ORAI3 SNTB1 PPP1R9B RNF149 PIP4K2B EIF2AK4 ANKRD13A HLA-B PHOX2B B3GNT4 LFNG TMEM63C ILK ZNF283 SYPL1 WDR37 SEMA7A GSE1 CCDC146 GRAMD1B GNG5 ASNS PPARD DPM2 BACH1 EZR RUNX1 GON4L CIC CYP2F1 ZFTA CLEC17A BACE2 ORMDL1 DTX2 NOL4L TMC6 CYC1 GOPC SPINDOC GALNT7 FAF1 HLA-DQB1 EIF1AD DCDC2B SEL1L3 ATP5ME REXO1 CDK6 TRMT61A ITPR2 IFNGR2 COXFA4L3 TCF15 CADM4 HLA-A ADGRL1 CCKAR TRIM39 SIRT1 MCM9 IGLL1 MYH10 ARL6IP1 SGPP2 MZT2B PLCL2 TTN NR3C1 REM2 BTN2A1 NPEPL1 TUT4 UPK3B TMEM68 HABP4 DND1 WNK1 ABAT SLC6A19 MMP15 DPYSL2 RFLNB HBG2 DNASE2 SNN ZNF385B SMARCC2 C5AR1 LY75 PF4 GXYLT2 HNRNPUL1 ANP32A MAPKAPK3 TENM1 HLA-DPB1 INPP5D KCTD3 SF3A2 CAMK1D DAAM2 ANAPC10 SLC8A2 PSMC5 SIM2 PLEKHG5 SEPTIN9 DZANK1 LTB UNKL IRX2 CNOT6 BTBD8 PLXDC2 DGKE LONRF1 GPR141 MYH7B ZFAND5 FN3KRP CENPO EEF1D SCARF2 TMEM91 LYL1 MARCHF7 PLCG2 CYP51A1 ARHGAP9 LRRC37B RAD17 NDST2 NSUN3 LIF LAIR1 RBM44 RPS9 PFDN6 RNF126 USP9Y GNGT2 CXorf65 IFIT5 TNPO1 USB1 DMTN BTNL8 SIRPD ZNF789 ZNF433 ARFGAP3 MYLK4 TTC23 TRPM2 CLEC16A PPP2R2D HBG1 GNE FRY HOXC13 TNPO2 OTUD5 RPA2 GGCT METTL25B LRRC31 LOC728392 PDPK1 ALOX12 SH2B3 PPP1R13L LRRC37A GOLGA3 SMIM3 SLC71A1 TMEM138 KLC1 FAS CHSY1 CCDC30 ANKDD1A DPF3 DHX34 NPIPB3 G0S2 APOL3 PLA2G4E SRD5A3 AP2M1 NUMB ISLR2 EZH2 S100A13 CREB3L1 LRRC69 ULK1 CD2 CD164 CAPN1 LGALS9 ZBTB7A VWC2 COL18A1 SCN1B KNOP1
Column: 12943_2015_484_MOESM6_ESM.xlsx-Case_1-Unnamed_13

Genes (269): OTUD5 CSNK1A1 LYSET VTI1B PRIM1 SERTAD3 ABHD16A HBB TARP SLC11A1 BTNL8 BRD7 DMTF1 ANXA6 HNRNPH2 MZT2B IDI1 RNF169 EMC3 MMP15 RRP8 BANF1 TGS1 COX17 NDUFAF1 WDR74 TPT1 CLCF1 EEF1A1 SMG1 VPS26B DSG2 WIPF3 LONRF1 CPS1 SLC8A2 FOSL1 STX16 EMC8 NRROS TMEM43 REXO1 BAG6 TTC19 DNAJC7 ARID4A FCGR2A PDS5A ZNF394 ANKRD30BL SMAP2 GK XK KHNYN MATR3 CD53 HABP4 ANXA2R ATXN7 PDLIM2 MRPL20 TYMP PRPSAP2 HNRNPLL FANCM PIP4K2B TERF2IP VAC14 ADCY6 DET1 PTK2B TRAK2 MARCHF5 THRA TREM1 SLC27A4 MRPL23 FARSA H1-5 NSF SH2D1A SDF4 PRDM11 HDAC5 RXRA RASL10A METTL25 INPP5D SLC37A1 TSSK1B TRPM2 PACSIN2 DSCAML1 KLF16 SIGIRR CAST BAG4 NPIPB15 RRBP1 SNTB1 CCNH CCDC160 LAMB1 EVX1 H1-4 SDF2 PWP1 METRNL ZBTB34 LYRM1 HERPUD2 ADAMTSL2 USP6NL HIC1 KDM6B KLC2 AIFM2 PSMC5 SYNM LPXN CTSD HLA-B FGF3 B3GNT4 WNK1 SH2B3 ZYX RRM2 SPOCK2 ATP23 NLRP1 MTMR6 ACIN1 CDC27 GCFC2 RNF11 TRA HDAC4 ZBTB7A FGFRL1 WASF3 RPS2 CACNG8 MAN1A1 FBXL19 GSDME METTL24 CDKN2A PDZD8 LHFPL2 FANCA DHFR2 TRIM46 DNAAF5 TRIM58 FTSJ3 PLAGL1 SFXN3 SH3BGRL3 CHD2 SPEF1 ADORA2B CDK6 CNOT6 AP2M1 CTDP1 G0S2 CCDC32 SLC16A3 PRKAA1 EDF1 PLEKHJ1 MCEMP1 YAP1 LTA4H TIAL1 HMGA1 MSH2 UVSSA E2F4 ZYG11A GNE HLA-F SIDT2 TNIK RHBDD2 CYB5R4 MCM9 MAEA OPN3 EIF5B CACNA1B SERP1 PHF2 CLIC2 CEP85 RPA3 ASF1A FN3K DPAGT1 GLIPR2 SOCS7 FBXW9 MED30 BSG TRIM39 WAC SAMD14 PIGB PDAP1 HECA LMO2 TRIM33 PHC2 ZNF385B ERLEC1 ARHGAP27 ATG13 ELAVL1 XYLT1 C20orf141 RHCE NR2C1 CERS2 ZNF146 RGPD3 MYO19 RTF2 ADAMTS2 PKD1 RPS10 HMGN1 C4A RPL17 ALDH1B1 PABPC4 ZFPL1 HBG2 N4BP2L1 TGFB1 MAML1 PTMS SMARCC2 RNF25 NPIPB3 RNF126 HFE PILRB XPR1 FHL3 ZNF771 HAPSTR1 ZNF687 COG5 SMIM19 UNKL ADCY1 PFAS MBP PDE4DIP VAMP8 SNRPF PRR14L LRTOMT MXRA7 KLF1 TRMT61A SP2 PPM1J
Column: 12943_2015_484_MOESM6_ESM.xlsx-Case_2-Unnamed_12

Genes (283): ALKBH4 ZSWIM7 CAMK1D TPD52 DUS4L TMEM91 PRKAR1B PRDM4 SEL1L3 IDI1 DENND3 CFL1 FURIN RNF126 REPS1 YY1 SLC20A2 RNF11 BTG1 CROCC SSU72 LRFN1 HRK DGCR2 CXCR4 PISD ADCY7 CCDC38 PIERCE1 NUMA1 SLC6A19 COX4I1 TLE2 ZMAT2 PPM1J MAN2A1 PUM1 H1-0 DPYSL2 B3GNT4 NAPA DCTPP1 ATG16L1 ANKRD30BL MIA2 TNPO2 PLAGL1 CDR2 ZNF433 ZNF385B HMGB1 ANKRD13B ARHGAP27 XYLT1 MSH2 PSMC5 LY6G5C ZFAND3 UBE2O POR VWC2 SQSTM1 KRTCAP2 SETDB1 HLA-B ZNF283 SMARCC2 ZFP36L1 SNTB1 NPEPL1 SLC43A2 GCC2 CLTA DHX57 FAM209A ZNF839 VAMP5 DUT DDX3X RSF1 TTC33 PNRC1 LRIF1 ARSI LHFPL2 AP2M1 BRD1 POLDIP2 RASEF TAGLN MAFK NACA STK35 ACVR2A KDM5A CHSY1 METTL25B UBR5 RAB7A NFIC PDE9A TOMM20L RBM12B MZT2B CNP GRAMD1B EGLN2 SEZ6 SLC8A2 SHC3 KIAA1217 SPINDOC ANKRD36B ZNF789 TMEFF2 RHOQ ORAI3 STAG3 TENM1 IRX2 NKX2-5 EIF1AD RARA CCKAR SEMA6B FHL3 RAB39B BCS1L LRRC37A3 ZMYM2 PDS5A UNKL PLEKHG5 DCUN1D3 SORCS2 MEIS3 ANP32A SF3A2 RGS5 MCM9 REXO1 TMEM68 CXXC4 SLC66A2 SH2B3 CTDSP1 KLHL2 ADAMTSL2 IGLL1 CPEB3 HLA-F LILRA3 FTSJ3 PPP4R1 DNHD1 USP51 CEBPB MTA2 AP1M1 EDEM2 ARL6IP1 HARBI1 LDB1 SUPT6H TIRAP CHML ANKRD13A GNE WDR37 LOC728392 G0S2 PAIP2 OR2T8 IRF2BPL WDR74 RRBP1 APOM PRPSAP2 PIGX STK11 FOS RASA1 TTC19 CCDC160 BUD31 GAPVD1 ACTL8 RPS2 ZBTB34 MRPL46 EIF2AK4 SYCE2 ABHD12 RRM2 ZNF22 ZIC5 MPHOSPH10 CACNA1B ARG2 KCNMB4 SLC25A35 MMP15 HNRNPLL TSGA10 CBX3 CNOT6 METRNL ULK1 SIRT1 ITIH2 BSG SAMSN1 RFLNB ZNF565 MFN2 TRA VSTM4 EZR C14orf119 NSUN3 HDAC5 P4HA1 SCO2 CCNL2 PFDN6 RAPGEF5 HNRNPUL1 CYBB HCN2 GALNT7 SFXN3 LRRC37A2 PKD1 ARAP2 CPVL PIAS4 RBBP7 SLC18A2 PRRT3 FAM53B CLCN1 TRIM33 ARFGAP3 AK1 PARVB SCYL2 KARS1 ZFP91 KLF16 CIC BTNL8 DPM2 PIGW PHOX2B IMP3 ANPEP LONRF1 LAMTOR1 BCR TRPM2 RRAS TCF3 SYPL1 CENPN PRRC2A ITGA6 DBN1 H1-2 SELENOH CENPL WNK1 CREB3L1 PRRC2C CCDC59 TRAPPC5 SEC62 PIP4K2B USP6NL HMGA1 NCAPD3 H4C15 DNASE2 NOP56
Column: 12943_2015_484_MOESM6_ESM.xlsx-Case_2-Unnamed_13

Paper: PMC4681058
